Paper: PMC9975159
Source: Rummagene, which extracts columns of genes from supplementary tables. Genes are given as human symbols even where the study used another organism, and not in the table's order.

Column: fphar-14-1102581.nxml--Targets; fphar-14-1102581.nxml--Target_name
Caption: through hydrogen bonds. The binding energy, amino acid residues and hydrogen bonds are collected (**Table 5**)  Basic information on the molecular docking of curcumin and target proteinsCDK2DNMT1TK1AURKBTYMSCCNA2CHEK1HSP90AA1AURKATOP2A
Genes (10): AURKB TYMS CHEK1 CDK2 TK1 AURKA TOP2A HSP90AA1 CCNA2 DNMT1
